Gene lists read by software from the paper's tables and supplementary files (Rummagene). Names were converted to human gene symbols, whatever the organism studied; row order is not kept.

Genes (7): AQP7 AQP9 GAPDH MUC2 AQP4 SLC5A1 AQP2
Column: main.nxml--Gene
Caption: 7500-fluorescence detection system (Applied Biosystems, Carlsbad, CA). Primer sequences for qRT-PCR are listed in **Table 4**  Primer sequences of RT-PCRGAPDHSGLT1MUC2Claundin-1OccludinAQP2AQP4AQP4hAQP5hAQP7AQP9

Paper: PMC10192524
